Paper: PMC8714802
Gene lists read by software from the paper's tables and supplementary files (Rummagene). Names were converted to human gene symbols, whatever the organism studied; row order is not kept.

Column: Table_1.xlsx-DEGs_8m_vs_0m-GeneSymbol
Caption: of OIT (8 vs. 0 months) ( Figure 4A and lists of DEGs in **Supplementary Table S1**)  Click here for additional data file
Genes (310): CXCR4, NLRP3, ERRFI1, RNF125, ZC3H12A, OXNAD1, HBP1, LAMB3, S100A8, PHLDA2, CD14, BCL3, POLR2A, CFAP20, TNFRSF17, UAP1, CEBPA, ETF1, IFRD1, TP53INP2, EFNB2, IFNG, TAMALIN, NAMPT, BTG2, ARRDC2, ABI3, IRS2, CD69, FOSL2, CCNH, KLF5, TIPARP, VPS37B, JMY, SGK1, SLC19A2, UBE2S, REL, RBM38, AREG, CFD, JMJD1C, ULBP2, OSM, SAMSN1, PTS, MAFF, LMNA, NFKBIA, SERTAD1, DNAJB9, EZR, COXFA4L3, C11orf96, SIRT1, INSIG1, MMP9, ATP1B3, RHOH, IL6, RGS1, ZNF184, HAS1, MYADM, CKS2, NINJ1, TFRC, FGL2, CALHM2, DNAJA1, NLRC4, TIPE2, JMJD6, C17orf107, ARID5A, H2AX, IGLL5, FCGR3A, TLR7, PTP4A1, NRARP, TNFRSF12A, NFKBID, G3BP2, TUBB4B, GPBAR1, G0S2, SOCS3, DDX21, ZDBF2, CD55, FAM177A1, AVPI1, BTG3, CD163, SNAI1, MYLIP, SYAP1, PPP1R15B, RGCC, GADD45A, PDE4B, TAGAP, TNFSF10, MCL1, ATF3, FBXO33, CSRNP1, CXCL2, CRY2, ITPRIP, BHLHE40, DUSP4, VASN, KLHL25, MAP3K8, RNF103, TMEM176B, SLC25A33, JOSD1, COL18A1, TUFT1, PLK2, SELENOK, IER5, TNFSF9, CTH, CXCL8, ARL4A, PID1, RGS16, DDIT3, MAFG, FAM53C, HSPH1, SDE2, CIMIP2A, NR4A3, ID1, SMCO4, TSPYL4, JCHAIN, CCR2, ICOS, SMAD7, EGR2, SOD2, DUSP10, SIK1, LRRC25, VCAN, TENT5C, HECA, GIMAP4, MXD1, GASK1B, ICAM1, CXCL1, MICOS10-NBL1, PLAUR, GZMA, SLC7A5, AMD1, LYPD3, SOCS1, ARG2, GEM, CXCR5, IER3, PPP1R3B, PNP, ZNF165, IDI1, BCAS2, KLHL21, PER1, IFFO2, CHKA, SFPQ, LMO2, ODC1, LILRB3, EGR1, ANKRD37, DNAJB1, PPIF, NIPAL4, EIF4A3, CCL20, BCOR, CHMP1B, TUBB8, EOLA2, HERPUD1, CSF1R, TUBB6, PIGA, PIM3, DCUN1D3, PMEPA1, KLF3, PELI1, GABARAPL1, KCTD12, PPP1R15A, IL1A, MED26, GADD45B, MSRB1, MYCL, SIRPA, TMEM88, FOXJ1, ARL5B, TSC22D3, B3GALT4, SRSF2, PMAIP1, USP36, NFE2, LDLR, MNDA, NR4A2, NFKB1, HES4, ZBTB21, DNTTIP2, GPR18, IL1B, RHPN1, TNFAIP3, DCP1A, GPR183, TCL1A, RRAD, GTF2B, CHAC1, CREM, OLR1, KLF2, GADD45G, SLC38A2, BAMBI, RNF139, EMP1, FZD2, ASGR1, CALHM6, ZNF10, GPCPD1, THBD, FOSB, KPNA2, GPR84, PBX4, ATF4, GSTM3, SOWAHD, PLK3, CYCS, DNAJB6, CYBB, ZNF571, SLC2A3, TNF, ELL2, DUSP2, SLC2A14, MAFK, HSPA1B, EGR4, MIDN, IBA57, CX3CR1, KBTBD2, OAT, NEIL1, TUBB2A, SESN2, TSPYL2, OSER1, CHD1, RSRC2, RNF138, RILPL2, GCA, PRMT9, RASGEF1B, YPEL5, CCL2, FAM222A, TSPYL1, B3GNT5, RLF, HCAR3, HMGCS1, DDX3X, KDM6B, CLK1, TNFAIP6, EREG, CXCL3, TOB2, METRNL, NXF1, PTGER4, IL23A, CD83, PHLDB3
